Paper: PMC9291001
Gene lists read by software from the paper's tables and supplementary files (Rummagene). Names were converted to human gene symbols, whatever the organism studied; row order is not kept.

Column: PATH-255-374-s001.doc-1-Gene_symbol
Caption: Invitrogen (Thermo Fisher Scientific). The sequences of shRNAs are listed in supplementary material, Table **S1**  Figure S1. Analysis of CAPS expression in public databases Figure S2. Expression of CAPS in glioma cells Figure S3. Overexpression of CAPS promotes the proliferation of GBM cells Figure S4. Knockdown of CAPS does not significantly increase apoptosis in GBM cells Figure S5. CAPS regulates the phosphorylation of PLK1 Figure S6. IC50 of TMZ and three PLK1 inhibitors Table S1. Sequences of shRNAs used in this study Table S2. Primers used for qPCR Table S3. Proteins potentially interacting with CAPS in GBM cells  Click here for additional data file
Genes (6): CCNB2 CAPS CDK1 CCNB1 GAPDH CDC25C

Column: PATH-255-374-s001.doc-2-Gene_symbol
Genes (27): CLTA MYL6 PPP1R12A RPS6 RPL17 COPB2 KRT5 RTCB GNAI2 RPS28 PSMC4 ERP29 P4HA1 EIF3F DDX5 MYO6 ITGB1 SNRPN ANXA1 RBBP4 SEPTIN2 HINT1 RPL10 RPS27A CCT7 NUDT21 PPP2CB
